Paper: PMC10239976
Gene lists read by software from the paper's tables and supplementary files (Rummagene). Names were converted to human gene symbols, whatever the organism studied; row order is not kept.

Column: fcimb-13-1105872.nxml--Gen
Caption: were designed using the program Primer Express (Applied Biosystem, San Francisco, CA, USA) ( **Table 1**)  Primers sequencesRplp0IFN-γTNF-αIL-4TGF-βIDOHO-1IL-17IL-22
Genes (5): IDO1 IL22 HMOX1 IL4 IL17A

Column: fcimb-13-1105872.pdf-2-Gen
Genes (6): IL17A HMOX1 TNF IL22 IL4 IDO1
